Paper: PMC10338795 (part 2 of 2)
Source: Rummagene, which extracts columns of genes from supplementary tables. Genes are given as human symbols even where the study used another organism, and not in the table's order.

Column: MCO2-4-e317-s002.xlsx-Table_S7-Table_S7_Identification_of_hub-genes_by_10_independent_ranking_methods
Caption: (criteria: |fold change| ≥ 2, adjusted p value < 0.05) (Figure 1A and Table **S1**)  Supporting information  Click here for additional data file
Genes (528): ABCG2, ACAN, ACTB, ACTG1, ACTN1, ADAM10, ADAM12, ADAR, AIF1, AKT1, ALDH18A1, ALPL, ANKRD7, ANLN, ANPEP, APBA2, APOA1, APOE, ARF3, ARHGAP11A, ASCL2, ASF1B, ASNS, ASPM, ATAD2, ATAD5, ATP7A, AURKA, AURKB, AURKC, B4GALT7, BACE1, BDNF, BET1L, BGN, BIRC5, BLM, BMP7, BOP1, BORA, BRCA2, BRIP1, BTK, BUB1, BUB1B, C1GALT1, CACNA1D, CALR, CAMSAP2, CASK, CBFB, CCDC150, CCK, CCNA2, CCNB1, CCNB2, CCNB3, CCND1, CCNE1, CCNE2, CCNF, CCNJL, CCNO, CD14, CD24, CD28, CD4, CD68, CD80, CD86, CDC20, CDC25A, CDC25B, CDC25C, CDC45, CDC6, CDC7, CDCA2, CDCA3, CDCA5, CDCA7, CDCA8, CDH11, CDH2, CDK1, CDK14, CDK18, CDK2, CDK4, CDK5, CDKN2A, CDKN3, CDT1, CENPA, CENPE, CENPF, CENPH, CENPI, CENPK, CENPM, CENPN, CENPO, CENPU, CENPW, CEP135, CEP55, CFAP45, CHD3, CHEK1, CHEK2, CHGA, CHTF18, CIP2A, CIT, CKAP2, CKAP2L, CKS1B, CKS2, CLSPN, CLXN, CNTLN, COL10A1, COL11A1, COL11A2, COL16A1, COL1A1, COL1A2, COL2A1, COL3A1, COL5A1, COL5A2, CSF1, CSF1R, CTNNB1, CTSB, CTSC, CTSD, CTSK, CTSZ, CXCL10, CXCL11, CYBB, CYP19A1, CYP1B1, DBF4, DDIT3, DDX11, DEPDC1, DEPDC1B, DHFR, DIAPH3, DKC1, DLG4, DLGAP5, DNA2, DNM3, DNMT1, DNMT3B, DONSON, DSCC1, DSN1, DTL, E2F1, E2F2, E2F3, E2F7, ECT2, EDNRA, EFHC2, EFNA5, EFNB1, EFNB3, EIF4A1, EME1, ENO1, ENO2, EPCAM, EPHB2, ERCC6L, ESCO2, ESPL1, EXO1, EYA1, EZH2, FAAP24, FANCA, FANCD2, FANCI, FAT1, FAT4, FBLL1, FBXL19, FBXO5, FCGR1A, FCGR3A, FEN1, FGFR1, FGFR2, FGFR3, FKBP10, FLNA, FMN1, FMR1, FN1, FOXM1, FSCN1, FURIN, FZD2, GAD1, GAP43, GBA1, GDF15, GEN1, GGH, GINS1, GINS2, GINS4, GJA1, GLI2, GLI3, GLIS2, GMDS, GNA15, GNB4, GNG2, GNGT2, GP1BB, GPC4, GPX7, GRN, GSR, GTSE1, GUSB, H2AC18, H2AC20, H2AX, H2AZ1, H2BC12, H2BC15, H2BC9, H3C10, H4C11, H4C14, H4C15, H4C2, H4C5, HDAC1, HELLS, HGF, HIF1A, HJURP, HMGA2, HMMR, HMOX1, HSP90B1, HSPA5, HYDIN, IBSP, IHH, INCENP, IQGAP3, ISG15, ITGA2, ITGAV, ITGB3, ITGB3BP, KCNN4, KDELR3, KIF11, KIF14, KIF15, KIF18A, KIF18B, KIF20A, KIF20B, KIF23, KIF2A, KIF2C, KIF4A, KIF7, KIFC1, KIFC2, KIFC3, KNL1, KNSTRN, KNTC1, KPNA2, KRT18, LEF1, LIF, LIG1, LMAN1, LMNB1, LMNB2, LOX, LRP8, LUM, LY96, MAD2L1, MAGEA3, MAGEC2, MAPK13, MASTL, MCM10, MCM2, MCM3, MCM4, MCM5, MCM6, MDFI, MELK, MIS18BP1, MKI67, MMP1, MMP13, MMP14, MMP2, MMP9, MMS22L, MND1, MRTO4, MSH5, MSX1, MTFR2, MUC1, MYBL2, MYO5A, NCAM1, NCAPD2, NCAPD3, NCAPG, NCAPG2, NCAPH, NDC80, NEIL3, NEK2, NGF, NME1, NOTCH2, NRAS, NRCAM, NUF2, NUSAP1, ORC1, ORC6, OS9, P4HA2, P4HA3, P4HB, PAICS, PARPBP, PAX6, PBK, PCLAF, PCNA, PDCD1, PDIA3, PDIA6, PHGDH, PIF1, PIK3R2, PIMREG, PKMYT1, PLAUR, PLCB2, PLK1, PLK4, PLOD2, PLOD3, POLD1, POLE2, POLQ, POSTN, PPIB, PRC1, PRIM2, PRKACB, PRKCA, PRKCZ, PRKDC, PRR11, PSAT1, PSTPIP1, PTCH1, PTH1R, PTPN22, PTPRD, PTTG1, RAB34, RAB8A, RAC2, RAC3, RACGAP1, RAD18, RAD51, RAD51AP1, RAD54B, RAD54L, RARB, RBBP8, RCC1, RCC2, REC8, RECQL4, RFC2, RFC4, RMI1, RMI2, RNASEH2A, RNF2, ROBO1, RRM2, RTEL1, RUMY2, RUNX2, RUNX3, SACK1D, SALL1, SALL4, SAMD4B, SASS6, SCAMP5, SCD5, SDC1, SEC61A1, SEMA5A, SERPINE2, SERPINH1, SGO1, SGO2, SH3GL2, SHCBP1, SKA1, SKA3, SLC12A5, SLC26A2, SLC2A1, SLC9A1, SLF1, SMARCA4, SMC1B, SMC2, SMC4, SNAI1, SNAI2, SNAP25, SOX9, SPAG5, SPARC, SPC24, SPC25, SPDL1, SPECC1, SPHK1, SPI1, SPP1, SRC, SRD5A3, SRGAP3, STAT1, STIL, STK4, STMN1, STMN2, STX1A, STX6, STXBP2, SYK, SYNGAP1, TACC3, TANC2, TBC1D31, TCF19, TCF3, TFAP2A, TGFB1, TGFBR1, TGM1, THBS1, THBS2, THY1, TIAM1, TICRR, TIMELESS, TIMP1, TIMP2, TK1, TLR7, TMED3, TMEM51, TNC, TNFRSF10B, TNFSF11, TOM1L1, TOP2A, TOP3A, TP53, TPX2, TRAIP, TREM2, TRIP13, TROAP, TTK, TUBA1C, TUBB, TWIST1, TXN, TYMS, TYROBP, UBE2C, UBE2S, UBE2T, UCHL1, UCK2, VAV3, VCAN, VDR, VIM, VRK1, WDHD1, WLS, WNT16, WNT5A, XRCC3, XXYLT1, YARS1, ZWILCH, ZWINT

Column: MCO2-4-e317-s002.xlsx-Table_S8-Table_S8_Lists_of_differentially_expressed_DE_proteins_between_osteosarcoma_and_normal_tissue
Caption: (criteria: |fold change| ≥ 2, adjusted p value < 0.05) (Figure 1A and Table **S1**)  Supporting information  Click here for additional data file
Genes (772): AAMDC, ABCA8, ABLIM2, ACACB, ACADM, ACADVL, ACAN, ACAT1, ACO2, ACOT1, ACSL5, ACTA1, ACTA2, ACTN2, ACTN3, ACTN4, ACTR2, ACTR3, ACYP2, ADAR, ADH1A, ADPRHL1, ADSL, ADSS1, AEBP1, AGAP3, AGL, AGMAT, AK1, AK3, AKR1B1, AKR1C1, ALDH1L1, ALDH4A1, ALDH5A1, ALDOA, ALDOC, ALPK3, AMDHD2, AMPD1, ANGPTL2, ANK2, ANK3, ANKFY1, ANKRD1, ANKRD2, ANOS1, ANP32A, ANPEP, ANTXR1, ANXA1, ANXA3, APOBEC2, APOO, APOOL, ARF4, ARFGAP3, ARL1, ARL6IP1, ARL6IP5, ARPC1B, ARPC2, ART3, ATOX1, ATP1A2, ATP1B1, ATP1B3, ATP2A1, ATP2A2, ATP5F1A, ATP5F1B, ATP5F1C, ATP5F1E, ATP5IF1, ATP5ME, ATP5MF, ATP5MG, ATP5MJ, ATP5PB, ATP5PD, ATP5PF, ATP5PO, ATP6V1C1, BAG3, BASP1, BCAT1, BGN, BIN1, BPGM, C16orf96, CA3, CA4, CAB39, CACNA1S, CACNA2D1, CACNB1, CACNG1, CACNG6, CALR, CAMK1D, CAMK2A, CAMK2B, CAMK2G, CAND2, CANX, CAP1, CAP2, CAPG, CAPN3, CASP3, CASP8, CASQ1, CASQ2, CAVIN1, CAVIN2, CAVIN4, CBR4, CBX3, CCDC171, CCT6B, CD14, CD163, CDCA2, CDH13, CENPF, CENPV, CES2, CETP, CFAP57, CFL2, CHCHD3, CKAP4, CKM, CKMT2, CLIC1, CLIC3, CLIC5, CLTA, CLTC, CMBL, CNDP2, CNN2, CNOT10, COA6, COBL, COL1A1, COL1A2, COL3A1, COL4A2, COL5A1, COL5A2, COLEC12, COPA, COPB1, COPB2, COPG1, COPZ1, COQ5, COQ7, COQ8A, COQ9, CORO1B, CORO6, COTL1, COX4I1, COX5A, COX5B, COX6B1, COX6C, COX7B, COX7C, COXFA4, CPSF1, CPT1B, CRABP2, CRAT, CRTAP, CRYAB, CRYBG1, CS, CSRNP1, CSRP2, CSRP3, CTHRC1, CTSA, CTSB, CTSD, CTSK, CTSS, CTTNBP2NL, CUTC, CYB5R1, CYBC1, DAG1, DAP, DAPK1, DBI, DCUN1D5, DDOST, DDX19B, DES, DHRS7C, DHX35, DIDO1, DLAT, DMD, DMP1, DNAJB4, DNAJC3, DOK1, DTNA, DUSP28, DUSP29, DUSP3, DYNLL2, DYSF, EARS2, EBPL, ECH1, ECI1, EEF1A2, EGFR, EGLN1, EIF2B4, ELMO2, ENAM, ENDOD1, ENDOG, ENO2, ENO3, EPDR1, EPM2A, EPX, ETFDH, EWSR1, EXOSC7, FABP3, FAM162A, FAP, FBP1, FBP2, FCGR1A, FCGRT, FCHO2, FHL1, FHL3, FIS1, FKBP10, FKBP11, FKBP3, FKBP7, FKBP9, FLNA, FLNB, FLNC, FMNL3, FN3K, FOLR2, FSCN1, FUNDC2, FUS, FXYD1, FYCO1, GAMT, GAPDH, GAR1, GIMAP1, GIMAP4, GIMAP8, GLRX5, GMDS, GNB4, GNS, GOT1, GOT2, GPD1, GPD1L, GPI, GPT, GPX8, GRK2, GSTM2, GSTM3, GTF2F1, GYG1, GYS1, H1-3, H1-5, H2BC3, HADH, HADHA, HADHB, HAGH, HAPLN1, HCCS, HCK, HDAC1, HDAC2, HDLBP, HEBP2, HEXA, HHATL, HINT1, HINT3, HLA-A, HLA-DMB, HLA-DPA1, HLA-DPB1, HLA-DQB1, HLA-DRA, HLA-DRB1, HLA-DRB4, HLA-G, HM13, HMCN1, HMGN3, HNMT, HNRNPA2B1, HNRNPAB, HNRNPC, HNRNPD, HNRNPR, HNRNPU, HOMER1, HRC, HSD17B8, HSDL2, HSP90B1, HSPA13, HSPA2, HSPB1, HSPB2, HSPB3, HSPB6, HSPB7, HSPB8, HYOU1, IBSP, IDH2, IDI2, IFI16, IFI35, IGFBP7, IGFN1, IKBIP, ILF3, IMPA2, INTS3, ISG15, ITGA11, ITGA7, ITGAV, JPH1, JPH2, JSRP1, KLHL3, KLHL40, KLHL41, KRR1, L2HGDH, LAMA2, LAMP1, LAS1L, LASP1, LCN2, LCP1, LDB3, LGALS3, LGMN, LIPA, LMAN2, LMCD1, LMNB1, LMOD2, LMOD3, LNPK, LPCAT1, LPXN, LRRC15, LRRC59, MACROD1, MAGED1, MAGED2, MAN2B1, MAOB, MAP1B, MAP2K6, MAP3K20, MAP4K4, MAPK12, MAPRE3, MAPT, MARCKS, MB, MBD1, MDH1, MDH2, MDK, MEAK7, METTL26, MGLL, MLIP, MPC2, MPI, MRPL9, MSN, MSR1, MT-ND1, MT-ND5, MTLN, MUSTN1, MVK, MYBPC1, MYBPC2, MYBPH, MYEF2, MYH1, MYH14, MYH2, MYH3, MYH4, MYH7, MYH7B, MYH9, MYL1, MYL11, MYL2, MYL3, MYL4, MYLK2, MYOM1, MYOM2, MYOM3, MYORG, MYOT, MYOZ1, MYOZ2, MYOZ3, MYPN, NACA, NANS, NCBP2AS2, NDRG2, NDUFA10, NDUFA11, NDUFA12, NDUFA13, NDUFA2, NDUFA3, NDUFA5, NDUFA6, NDUFA7, NDUFB10, NDUFB11, NDUFB3, NDUFB4, NDUFB5, NDUFB6, NDUFB8, NDUFB9, NDUFC2, NDUFS1, NDUFS2, NDUFS3, NDUFS4, NDUFS5, NDUFS6, NDUFS7, NDUFS8, NDUFV1, NDUFV2, NEB, NECAP2, NEURL2, NEXN, NIBAN3, NIPSNAP2, NIPSNAP3B, NNT, NOLC1, NOTCH3, NPEPPS, NPL, NPM1, NRAP, NT5C1A, NT5C3A, NUCB2, NUCKS1, OAS2, OBSCN, OLFML2B, OMD, OSBPL1A, OSTC, P3H1, P3H3, P3H4, P4HA1, P4HA2, PABPN1, PACSIN3, PADI2, PAPSS1, PAPSS2, PARD3, PARP4, PARVB, PBXIP1, PCBD1, PCMT1, PCOLCE, PDCD4, PDCD6, PDHA1, PDHB, PDHX, PDIA3, PDIA4, PDIA6, PDK4, PDLIM3, PDLIM5, PDLIM7, PEBP1, PF4V1, PFKM, PFN2, PGAM2, PGGT1B, PGK2, PGM1, PGM2, PGM3, PGP, PHGDH, PHKA1, PHKB, PHKG1, PHOSPHO1, PHPT1, PLA2G4C, PLCD4, PLCH1, PLEKHA7, PLEKHO2, PLIN2, PLIN4, PLN, PLOD1, PLOD2, PLOD3, PLS3, PLSCR1, PMM2, PNPLA4, POR, POSTN, POTEF, PPIB, PPIC, PPP1R14C, PPP1R1A, PPP1R3A, PPP1R9B, PPP2R5A, PPP3CB, PPP3R1, PPT1, PRDX6, PREP, PRKAA2, PRKAB2, PRKACA, PROB1, PTGS1, PTMA, PTMS, PUDP, PXDN, PYGM, QDPR, RAB1A, RABEP1, RAD23A, RANBP1, RBM12, RBM3, RBM8A, RCC2, RCL1, RCN1, RCN3, RCSD1, REEP5, RHOG, RMDN3, RNASE6, RNASEH2C, RNF123, RPIA, RPL10A, RPL14, RPL27A, RPL28, RPL3, RPL34, RPL37A, RPL3L, RPL7L1, RPP30, RPS2, RPS23, RPS27, RPS27L, RPS9, RRAD, RRBP1, RTN1, RTN2, RTN4, RTN4IP1, RYR1, S100A1, SAP18, SAPCD2, SCAF4, SCAMP4, SCARF2, SCYL2, SDF2L1, SDHB, SDR39U1, SEC24D, SEC31A, SEC61A1, SELENOW, SENP8, SEPTIN4, SEPTIN9, SERPINE2, SERPINH1, SET, SGCA, SGCB, SGCD, SGCG, SH3BGR, SH3BP5, SLC1A5, SLC25A11, SLC25A12, SLC25A22, SLC25A4, SLC25A5, SLC25A6, SLC37A2, SLC38A10, SLC9A1, SLMAP, SMPX, SMTNL1, SMTNL2, SMYD1, SND1, SNRNP27, SNTA1, SNTB1, SNX8, SOD2, SP100, SPARC, SPEG, SPP1, SRL, SRRM1, SRSF11, SRSF3, SRSF6, SRSF9, SSR1, SSR3, STAC3, STBD1, STMND1, STRBP, SUCLA2, SUMO2, SUOX, SVIP, SWAP70, SYNC, SYNE2, SYNM, SYNPO, SYNPO2, SYNPO2L, SYPL2, TACC2, TBC1D17, TCAP, TCEA1, TCEAL3, TFE3, TGFBI, THOC5, TKT, TMED10, TMED2, TMED9, TMEM267, TMEM38A, TMOD1, TMOD4, TNNC1, TNNC2, TNNI1, TNNI2, TNNT1, TNNT3, TOP2A, TPBG, TPI1, TPM1, TPM2, TPM3, TPP1, TPPP, TRA2A, TRAF3IP2, TRDN, TRIM54, TRIM72, TRRAP, TSPAN6, TTN, TUBA8, TUSC2, TWF1, TXLNB, TXNDC5, TYMP, UBAC1, UBR3, UCHL3, UGDH, UGP2, UNC45B, UQCR10, UQCRB, UQCRC1, UQCRC2, UQCRFS1, UQCRH, UQCRQ, USP19, VDAC1, VDAC3, VIM, VMP1, WDR43, WDR62, XIRP1, XIRP2, YARS1, YIPF5, YWHAG, ZNF148, ZNF207, ZNF444, ZNF469, ZRANB2

Column: MCO2-4-e317-s002.xlsx-Table_S9-Table_S9_Lists_of_differentially_expressed_genes_DEGs_of_osteosarcoma_before_and_after_NACT
Caption: (criteria: |fold change| ≥ 2, adjusted p value < 0.05) (Figure 1A and Table **S1**)  Supporting information  Click here for additional data file
Genes (699): A4GALT, ABCG1, ACAP1, ACHE, ACKR1, ACTG2, ACVR2B, ADAM19, ADAM9, ADAMTSL4, ADAP1, ADCYAP1, ADGRA3, ADH1B, ADIRF, ADM, ADORA3, ADRB2, AGPAT2, AIF1, AKAP6, ALPL, ALX4, ANKH, ANKRD29, ANKRD45, ANLN, ANO5, ANXA8L1, AOAH, APOBEC3A, APOBEC3D, APOD, AREG, ARFGEF3, ARHGAP15, ARMH1, ARRB2, ARRDC2, ART4, ASPM, ATAD2, ATP2C1, ATP5F1D, ATP6V0D2, ATP6V1B2, ATP6V1C1, ATP8B2, ATP8B4, ATP9A, AUTS2, B3GNT7, B4GALNT3, B4GALT6, BIN1, BMP2K, BMP3, BMP7, BMP8A, BMP8B, BST2, BUB1B, C1QA, C1QB, C1QC, C1orf162, C1orf74, C2, C3, C3AR1, C4BPB, C5AR1, CA2, CADPS, CALHM6, CARD16, CASP5, CAV2, CBLB, CCDC180, CCDC85B, CCDC88A, CCL13, CCL18, CCL2, CCL3, CCL8, CCN1, CCN2, CCNE2, CCNF, CCR5, CD109, CD14, CD163, CD180, CD209, CD37, CD38, CD3D, CD40LG, CD69, CD7, CD74, CD79B, CD84, CDCA8, CDH15, CDH2, CDK15, CDK5R1, CEACAM21, CEACAM4, CEBPB, CEBPD, CENPE, CENPF, CEP152, CES3, CFB, CFD, CHAD, CHMP4C, CHRNA6, CIART, CIDEB, CIDEC, CIMAP1B, CKB, CLDN5, CLEC4G, CMA1, CMKLR1, CNN1, COL14A1, COMP, CORO1A, CPA3, CPLX1, CPS1, CPVL, CRACD, CRAMP1, CREG1, CRYBB1, CSF2RA, CSTA, CTDSPL, CTSG, CTSK, CXCL10, CXCL11, CXCL2, CXCL5, CXCR1, CYBB, CYP24A1, CYP2S1, DARS2, DBP, DCSTAMP, DDIT4, DEFA1, DEFA1B, DENND3, DEPDC1, DEPP1, DFFB, DGKI, DHCR24, DHRS3, DHX58, DIP2C, DIPK1C, DIRAS2, DLX3, DLX6, DMP1, DPEP2, DPYS, DRC11, DSTYK, DTX4, DUSP1, DYRK2, E2F7, E2F8, EBI3, ECRG4, EFEMP1, EFNA2, EGFL7, EIF2AK3, EMB, ENTPD3, ENTPD7, EPHA5, ERMN, ERMP1, ESCO2, ESYT3, EVA1C, EXOC3L4, EXPH5, F13A1, F5, FADS1, FADS2, FAM111B, FAM180A, FAM217B, FAT1, FCGR1A, FCGR2B, FCGR2C, FCGR3A, FCRL5, FDXR, FERMT1, FGD2, FGFR1, FGFR2, FGL2, FHOD3, FKTN, FLNC, FLRT3, FMOD, FOXA1, FPR1, FPR2, FRRS1, FST, FTL, FUCA1, FYB1, FZD8, GABRQ, GADD45A, GADD45G, GALNT14, GALNT15, GALNT3, GAMT, GAP43, GAS6, GDF5, GGTA1, GIMAP1, GLDC, GNG4, GNLY, GNPTAB, GPBAR1, GPD2, GPM6A, GPR34, GPR82, GPRASP1, GPSM2, GREM2, GSDMB, GYPC, GZMB, HBB, HCST, HDC, HERC5, HESX1, HIPK1, HLA-DMB, HLA-DPA1, HLA-DPB1, HLA-DQA2, HLA-DRB1, HMGCR, HMMR, HNRNPA1L2, HOMER2, HPD, HRH2, HSD17B8, HSH2D, HSPB1, HSPB3, HYAL1, IBSP, ICAM2, IFIT1, IFIT2, IFIT3, IFITM5, IGFBP4, IGFBP6, IGFLR1, IGLL5, IGSF3, IL2RA, IL33R, IL34, IL4I1, IL6, INCENP, INHBB, INKA1, INMT, INPP5F, INSC, IRF7, IRF9, IRS2, ISG15, ISLR, ITGB3, ITIH3, JAML, JCHAIN, JSRP1, JUND, KCNC3, KCNE4, KCNH2, KCNJ15, KCNJ5, KCNK3, KERA, KIDINS220, KIF14, KIF15, KIF20A, KIF21B, KLHDC7B, KLRB1, KLRC4-KLRK1, KNDC1, KNL1, KRT19, L2HGDH, LAIR1, LAMA2, LAMA3, LEF1, LEP, LGALS9, LGR4, LIF, LIFR, LILRA5, LILRB2, LILRB5, LIMS2, LIPH, LMO7, LOC102724971, LPAR3, LPAR6, LRP11, LRP4, LRRC25, LRRC8E, LST1, LTB, LTC4S, LURAP1L, LY6E, LY86, LY96, LYL1, LYVE1, M6PR, MAL, MAMDC2, MAP3K8, MAPK14, MARCO, MATK, MATR3, MED14, MEGF10, MEGF8, MEOX1, MEX3A, MFAP5, MIB1, MICALL2, MINAR1, MKI67, MMP13, MMP16, MMP28, MMP9, MNDA, MOXD1, MPEG1, MPHOSPH9, MRC1, MRGPRF, MS4A14, MS4A2, MS4A4A, MS4A4E, MS4A6A, MS4A7, MSR1, MT1X, MT2A, MTMR3, MUSTN1, MX1, MX2, MYBPC1, MYL9, MYO10, MYO1G, MYORG, MYRF, MZB1, N4BP2, NAA40, NAIP, NAV1, NBPF14, NCAM1, NCAPH, NCF1, NCF4, NCR3LG1, NDNF, NDST3, NEO1, NEURL3, NFATC1, NFIC, NFIL3, NINJ1, NLGN1, NMB, NPDC1, NPY4R2, NR1D1, NRIP3, NRP2, NTM, NTNG2, NUPR1, NUSAP1, NYAP2, OASL, OCSTAMP, OMD, OSBPL8, OTOF, OXR1, P2RX1, P2RX7, P2RY6, PANX3, PARVG, PCBP3, PCDH18, PCDH9, PCDHGC3, PCSK9, PDE1C, PDLIM3, PDPK1, PER1, PF4, PHEX, PHOSPHO1, PIK3IP1, PILRA, PITX1, PKD2L1, PLAAT4, PLAC9, PLEKHA5, PLTP, PNPLA2, PODN, PPARGC1B, PPBP, PPIP5K2, PPP1R12B, PPP1R14A, PRC1, PRG4, PRKDC, PSD3, PTCHD4, PTGIR, PTHLH, PTPN13, PTPN22, PTPN6, PTPRD, PTPRZ1, PYGL, RAB20, RAB27B, RAB44, RAMP2, RARB, RASD1, RASGEF1A, RBM24, RBMS3, RBPJ, RBPMS, RCC1, REL, RETN, RGPD3, RGS1, RHBDL2, RHOF, RHPN1, RIPK3, RNASE1, RNASET2, RNF175, RNF31, RO60, ROBO2, RPRD1B, RRAD, RSAD2, RSPO2, RUNX2, S100A9, SAA1, SACK1D, SALL1, SAMSN1, SASH3, SATB2, SCG2, SCN1B, SDK2, SECTM1, SEMA3D, SEMA3E, SEMA6D, SERPINA1, SERPINE1, SETD5, SFRP2, SGMS2, SGO2, SH3GL2, SH3PXD2A, SHANK1, SIGLEC1, SIGLEC10, SIGLEC15, SIGLEC16, SIGLEC7, SKIDA1, SLA, SLC11A1, SLC13A5, SLC15A3, SLC18A2, SLC22A16, SLC29A1, SLC2A5, SLC35D1, SLC36A2, SLC37A2, SLC39A9, SLC44A5, SLC45A1, SLC47A1, SLC5A10, SLC66A2, SLC6A20, SLC8A3, SLC9B2, SLIT2, SMC2, SMIM3, SMOC2, SMPD3, SNAI3, SNCG, SP110, SP140, SP6, SP7, SPAAR, SPP1, SPTBN5, SQLE, SRCAP, SRGN, ST18, STAB1, STAC3, STAG2, STAP1, STIL, STMN2, STRIP2, SUCNR1, SULT1A1, SULT1B1, SYNE3, TBX4, TCF7, TCN2, TENM3, TESC, TFRC, TGIF2-RAB5IF, THOP1, THRB, THY1, TIAM1, TICRR, TIMD4, TKTL1, TLR2, TLR7, TM4SF19, TM6SF1, TM7SF2, TMEM121B, TMEM150B, TMEM176A, TMEM176B, TMEM200A, TMEM37, TMEM54, TMIGD3, TMSB15A, TNC, TNFRSF10D, TNFRSF11A, TNFRSF1B, TNFRSF25, TNFRSF9, TNFSF10, TNFSF11, TNFSF12-TNFSF13, TNFSF13B, TNFSF15, TNFSF8, TOP2A, TP53BP2, TPD52L1, TPSAB1, TPSB2, TRABD2B, TRDN, TREM2, TRIM17, TRIM39, TRIM72, TRIO, TRPM2, TSC22D3, TSPAN11, TSPAN33, TUBB1, TYMP, UBXN11, UNC119B, UNC5B, UPP1, URB2, VAV1, VENTX, VIT, VMO1, VPS26A, VSIG4, VSIR, VWCE, WDR86, WFIKKN2, WIF1, WNT2B, WWC1, XAF1, XKR5, XPR1, ZBED6, ZC3H11A, ZC3H11B, ZC3H12B, ZFHX4, ZFP36L2, ZMYND15, ZNF284, ZNF365, ZNF394, ZNF440, ZNF614, ZNF683

Column: MCO2-4-e317-s002.xlsx-Table_S10-Table_S10_Lists_of_differentially_expressed_potential_target_genes_for_osteosarcoma_after_neoadjuvant_chemotherapy
Caption: (criteria: |fold change| ≥ 2, adjusted p value < 0.05) (Figure 1A and Table **S1**)  Supporting information  Click here for additional data file
Genes (57): ALPL, ALX4, AOAH, ATAD2, ATP6V0D2, ATP8B2, B3GNT7, B4GALNT3, BMP2K, BUB1B, CKB, CPS1, CTSK, CYP24A1, DGKI, DLX3, DLX6, E2F7, ENTPD3, EPHA5, ESCO2, FADS1, FGFR1, FGFR2, GALNT14, GALNT3, GLDC, IL4I1, LEF1, MATK, MIB1, MYRF, PHOSPHO1, PRKDC, RARB, RCC1, RUNX2, SALL1, SATB2, SGMS2, SLC13A5, SLC44A5, SLC5A10, SMPD3, SP140, SP6, SP7, SQLE, SULT1B1, TBX4, TCF7, THOP1, TICRR, TOP2A, TRPM2, TYMP, ZFHX4
